Source: Rummagene, which extracts columns of genes from supplementary tables. Genes are given as human symbols even where the study used another organism, and not in the table's order.

Genes (11): CCR8, CD163, CD14, CD68, CD33, FPR1, MS4A4A, CSF1R, CSF3R, S100A12, CD84
Column: DM2022-9480398.nxml--Cell_type
Caption: a significant correlation between the expression of 3 hub genes and most immune markers (**Table 2**)  Correlation analysis between HSPA1A/HSPA2/HSPA8 and immune cell type markers in AD samples of GSE122063CORCD8+ T cellsTh1 cellsTregCCR8B cellsNeutrophilsFPR1CSF3RS100A12Monocyte/macrophagesCSF1RCD68CD84CD163MS4A4ACD14CD33NK cellsDendritic cells

Paper: PMC9553556
